Gene lists read by software from the paper's tables and supplementary files (Rummagene). Names were converted to human gene symbols, whatever the organism studied; row order is not kept.

Genes (1195): A2M, AAAS, AAMP, ABCA3, ABCB8, ABCC3, ABCF1, ABHD11, ABHD15, ACADS, ACADVL, ACAP3, ACBD7, ACOT7, ACP5, ACSS1, ACY1, ADAM11, ADAM15, ADAT3, ADCY3, ADCY7, ADCYAP1R1, ADD2, ADGRA2, ADGRE5, ADGRL1, ADGRV1, ADISSP, ADORA1, ADPRS, ADRA1D, ADRA2C, ADRM1, AFG3L2, AGFG2, AGRN, AHSA1, AIFM2, AIP, AKAP1, AKAP6, ALDH16A1, ALDH3A1, ALDH4A1, ALDOC, ALG1, ALKBH4, ALPP, ALYREF, AMDHD2, ANAPC2, ANKRD13B, ANKRD52, ANP32B, ANXA11, AP2A1, AP5B1, AP5S1, APC2, APEH, APLN, APMAP, AQP3, AQP4, ARAF, ARFGAP1, ARFGAP2, ARFRP1, ARHGAP33, ARHGAP36, ARHGAP45, ARHGDIA, ARHGEF1, ARHGEF16, ARK2C, ARL2, ARMC5, ARMC6, ARSI, ASF1B, ASL, ASPNAT, ASRGL1, ATAD3A, ATAD3B, ATCAY, ATG101, ATG4B, ATG9A, ATP13A2, ATP1A3, ATP1B2, ATP2A3, ATP2B2, ATP5MC1, ATP6AP1, ATP6V0D1, AURKB, B3GAT1, B3GNT3, B4GALNT1, B4GALNT3, BAIAP3, BAP1, BCAN, BCL2L12, BCL9L, BCR, BICDL2, BIRC5, BLVRB, BMP7, BOP1, BORCS8, BRAT1, BRD9, BRF1, BRINP1, BRMS1, BSN, BST2, BUD23, C11orf87, C11orf98, C17orf113, C1QTNF2, C1orf35, C21orf58, C2CD2L, C2CD4C, C4BPB, C6orf52, C9orf72, CABIN1, CACNA1B, CADM3, CAMKV, CAMSAP3, CANT1, CAPG, CARD10, CASZ1, CAVIN1, CAVIN3, CBFA2T3, CBLN2, CBR3, CBX6, CCDC12, CCDC124, CCDC134, CCDC137, CCDC142, CCDC34, CCDC85C, CCDC88C, CCL26, CCNE1, CCNE2, CCNF, CD247, CD2BP2, CD320, CD3D, CD53, CD7, CD82, CDC123, CDC20, CDC25A, CDC25B, CDC45, CDCA3, CDCA4, CDCA5, CDH1, CDH22, CDH3, CDH4, CDHR1, CDK2, CDK4, CDKN2C, CDO1, CELF3, CELSR2, CENPI, CENPM, CENPO, CENPW, CEP170B, CFAP157, CFI, CFTR, CGN, CGNL1, CHAC1, CHAF1A, CHD5, CHDH, CHID1, CHL1, CHMP1A, CHMP6, CHMP7, CHPF, CHPF2, CHRD, CHRNA5, CHRNB2, CHST12, CHST6, CHTF8, CIAO3, CIC, CILP2, CIP2A, CKB, CKS1B, CLCN7, CLDN4, CLDN6, CLDN7, CLIP2, CLPB, CLSPN, CLSTN1, CLU, CLUH, CMPK2, CMSS1, CNNM3, CNR1, CNTFR, CNTNAP2, CNTROB, COASY, COCH, COL11A1, COL14A1, COL16A1, COL18A1, COL5A3, COL6A2, COL7A1, COL8A2, COL9A2, COL9A3, COLGALT2, COMMD4, COPE, CORO1A, CPAMD8, CPLX2, CPNE1, CPXM2, CRABP2, CRACD, CRACR2B, CRB2, CREG2, CRYBG2, CSDC2, CSK, CSPG4, CSPG5, CTNND2, CTU1, CTU2, CXCL14, CXXC1, CYB5D1, CYBA, CYC1, CYP26B1, CYP2S1, D2HGDH, DAB1, DAG1, DAPK3, DCHS1, DCPS, DCTPP1, DCX, DDR1, DDRGK1, DDX11, DDX39A, DDX41, DDX51, DDX54, DENND4B, DERL3, DGCR2, DGKZ, DHCR24, DHRS13, DHRS2, DHRS4, DHX37, DKC1, DLG5, DMAP1, DMBX1, DMRT2, DNAJC11, DNAJC5, DNAJC9, DNALI1, DNM2, DOC2B, DOHH, DOLK, DOLPP1, DPF1, DPP10, DPYSL4, DPYSL5, DSN1, DTX1, DTYMK, DUS3L, DUSP8, DUSP9, DYNC2I2, E2F1, E2F2, EBNA1BP2, ECE1, EDNRB, EFHD1, EFNB1, EHBP1L1, EHD1, EIF2B3, EIF3B, EIF3J, EIF4A3, EIF6, ELAVL2, ELAVL3, ELAVL4, ELF3, ELN, ELP6, EML3, ENTPD6, EPHA1, EPHA10, EPHB2, EPHB3, EPHB6, EPPK1, ERAL1, ERBB2, ERFE, ERVK3-1, ESRP2, ESYT1, ETFB, EXOSC4, EXOSC5, EXOSC7, FA2H, FAAP24, FAIM2, FAM110A, FAM171A2, FAM181B, FANCD2, FANCE, FANCG, FASN, FASTK, FASTKD4, FAT2, FAT3, FBRSL1, FBXL18, FBXL19, FDPS, FDXR, FEM1A, FEN1, FGD3, FGD5, FGFBP1, FGFR3, FGFR4, FHIP1A, FKBP4, FLG, FN3KRP, FOXJ1, FPGS, FRMD8, FRMPD3, FSTL3, FURIN, FUT2, FUT3, FXR2, FXYD3, FXYD6, FZR1, GADD45GIP1, GALNT17, GALNT2, GAP43, GAS7, GATD1, GATD3, GCAT, GCDH, GDA, GDF5, GEMIN4, GET4, GFAP, GGT6, GINS4, GJB3, GJC2, GLB1L2, GLRA2, GMPPB, GNA11, GNB1L, GNGT2, GNL3L, GP1BA, GPATCH4, GPC1, GPRIN1, GRIA1, GRIK5, GRIN2B, GRK2, GRN, GRWD1, GSDMD, GTF3C5, GTPBP3, GTSE1, H2AC20, H2AX, H2AZ1, H3C12, HACL2, HAPLN3, HAUS5, HAUS8, HBB, HCFC1, HDHD5, HEPACAM, HEPH, HGH1, HHIPL1, HIC1, HMCES, HMGB2, HMGB3, HNRNPAB, HOOK2, HOXA7, HPS6, HR, HROB, HS3ST3A1, HS6ST2, HSD17B10, HSPA6, HSPB1, HSPBP1, HSPE1, HSPG2, HUNK, IBA57, ICAM2, ICAM5, ICOSLG, ID3, ID4, IFI6, IGDCC3, IGF2BP3, IGFBP2, IGLON5, IGSF8, IGSF9, IKBKG, IKZF1, IL17RC, IL1RN, IL27RA, ILK, INA, INAVA, INPPL1, INTS1, INTS15, INTS5, IP6K1, IPO13, IRF2BP1, IRF6, ISLR2, ITGA7, ITGB4, ITPKA, JAG2, JAM2, JMJD4, JPH2, JPH3, JPT1, KAT2A, KBTBD11, KCND3, KCNH2, KCNK5, KCNK7, KCNN4, KEAP1, KHK, KIF18B, KIF1A, KIF1C, KIF21B, KIF22, KIF5A, KIF5C, KIFC1, KLC2, KLF16, KLHDC7B, KLHDC8B, KLHL11, KLK10, KLK5, KPTN, KREMEN2, KRT17, KRT5, KRT80, KRT81, L3MBTL2, LAMA5, LAMB3, LAMC3, LAMTOR4, LAPTM5, LATS2, LETM1, LFNG, LGALS1, LGALS3BP, LGMN, LHFPL4, LIPE, LIPG, LLGL1, LMAN2L, LMF2, LMNB2, LOC102723996, LOC102724023, LOC122539214, LONP1, LPCAT3, LRFN3, LRFN4, LRPAP1, LRRC14, LRRC26, LRRC4, LRRC45, LRRC47, LRRC4B, LRRN1, LRRN2, LRRN3, LRRN4, LRWD1, LSAMP, LTBP3, LURAP1, LY6D, LY6H, LY6K, LYAR, LYNX1, LYPD3, LYPLA2, M6PR, MACROD1, MADD, MAGOH, MAL, MAMDC4, MAOB, MAP1S, MAP2, MAP2K3, MAP3K11, MAP7D1, MAP7D2, MAPK4, MAPK8IP1, MAPK8IP2, MARCHF4, MARK2, MBOAT1, MCAM, MCAT, MCF2L, MCM2, MCM3, MCM5, MCM7, MED16, MED22, MED25, MEGF10, MEGF8, MELTF, MESD, METTL1, METTL13, METTL16, MFAP4, MFGE8, MFSD12, MFSD2A, MICALL1, MIGA2, MINK1, MIS18A, MLC1, MMP15, MOGS, MPDU1, MPP2, MPV17L2, MRGPRF, MRPL17, MRPL20, MRPL28, MRPL37, MRPL38, MRPL4, MRPS11, MRPS12, MRPS18C, MRPS34, MRPS7, MRTO4, MSTO1, MTA2, MTAP, MTFP1, MTFR2, MTG1, MTX1, MUC4, MUL1, MVD, MXD3, MYBL2, MYDGF, MYH14, MYO1G, MZB1, N4BP3, NACAD, NAGPA, NALF2, NAPRT, NBEAL2, NBPF10, NBPF14, NBPF15, NBPF26, NCAN, NCAPG2, NCAPH2, NCLN, NDE1, NDRG2, NDST3, NDUFA13, NDUFB9, NDUFS5, NDUFS6, NDUFS7, NDUFV1, NECTIN1, NECTIN2, NEFL, NEFM, NELFB, NES, NETO2, NEURL1B, NFIC, NFKBIB, NGFR, NHERF1, NIBAN2, NKX2-3, NLGN2, NLRX1, NME1, NME1-NME2, NMT1, NMU, NOC4L, NOMO3, NOP16, NOP9, NOSIP, NOSTRIN, NOTCH3, NOVA2, NPPB, NR2C2AP, NR2F6, NRBP1, NRGN, NRXN2, NSG2, NTHL1, NTMT1, NTRK2, NUCKS1, NUDC, NUDT16L1, NUP210, OGFOD2, OGFR, OPA3, ORC6, ORMDL2, OSGEP, OTUB1, P3H3, PACSIN3, PAF1, PAFAH1B3, PAGR1, PAK4, PALD1, PALM3, PAOX, PARP10, PAX7, PBDC1, PCDH1, PCDHAC2, PCDHGB4, PCDHGB6, PCDHGC3, PDZD4, PELP1, PER1, PET100, PFDN6, PFKL, PFN1, PGAP3, PHB1, PHF24, PHGDH, PHLDA3, PHYHIPL, PICK1, PIDD1, PIEZO1, PIGQ, PIMREG, PIN1, PITPNM3, PKD1, PKMYT1, PKN3, PKP1, PKP3, PLA2G15, PLAA, PLCB3, PLEKHA6, PLIN3, PLK1, PLPPR1, PLPPR3, PLXNA1, PLXNA2, PMF1, PMM1, PMVK, PNKP, PNMA8C, PNPLA2, PNPLA6, POC1A, POLD1, POLE3, POLR3K, POLRMT, PPIF, PPIH, PPL, PPP1CA, PPP2R1A, PPP2R3B, PPP5C, PRDX1, PRDX2, PRDX4, PREB, PREX2, PRKCB, PRMT1, PROSER2, PRPF19, PRPF31, PRPF4, PRPS1, PRR19, PRRC2A, PRRT4, PRSS8, PRXL2B, PSAP, PSMA7, PSMB3, PSMB5, PSMB6, PSMB9, PSMC3, PSMD13, PSMD2, PSMD3, PSMD7, PSMD8, PSME2, PSME3, PSRC1, PTAFR, PTDSS2, PTK7, PTOV1, PTPA, PTPN5, PTPRC, PTPRD, PTPRF, PTPRO, PTPRZ1, PTTG1, PWWP2B, PXMP4, PYCR3, QSOX1, R3HCC1, RAB11FIP3, RAB1B, RAB35, RAB3B, RAB3C, RABL6, RAD51, RAD51AP1, RAD54L, RAD9A, RALYL, RANGAP1, RAPGEF1, RASSF1, RAVER1, RBM23, RBM42, RBP1, RCC1L, RCCD1, RCE1, RCN3, RCOR2, RDM1, RECQL4, REEP4, RELL1, RELN, RFC2, RFT1, RGMA, RHEBL1, RHOBTB2, RHOT2, RHOV, RIC8A, RIMS4, RNASEH2A, RNF26, RNF43, RNH1, RPA3, RPE65, RPN2, RPP21, RPP25, RPRM, RPS26, RPS4Y1, RPS6KA1, RPS6KA4, RPS6KL1, RPUSD1, RRAD, RRP1, RRP7A, RRP9, SAC3D1, SACK1D, SACK1H, SAE1, SALL1, SAPCD2, SART1, SBF1, SBK1, SCAF1, SCAMP3, SCAMP4, SCAP, SCARF2, SCG3, SCLY, SCN1A, SCNN1B, SCRG1, SCRIB, SDC1, SEC24C, SEMA3F, SEMA4C, SEMA6B, SERTAD1, SERTAD4, SEZ6L, SFN, SH3BP5L, SHANK1, SHANK3, SHCBP1, SHMT1, SHPK, SIL1, SIPA1, SLC15A2, SLC16A13, SLC16A3, SLC19A1, SLC25A10, SLC25A19, SLC25A22, SLC25A25, SLC25A29, SLC27A2, SLC27A4, SLC29A1, SLC35A4, SLC38A10, SLC38A12, SLC38A5, SLC39A7, SLC43A2, SLC4A2, SLC52A2, SLC5A6, SLC61A1, SLC6A17, SLC6A9, SLC7A5, SLCO4A1, SLIT1, SLITRK1, SMG5, SMO, SMOC1, SMPD1, SMPD3, SMPD4, SMYD5, SNAI3, SNAP91, SNRNP40, SNRNP70, SNRPB, SNRPF, SNX8, SORBS1, SOX11, SOX2, SP5, SPARCL1, SPATA2L, SPC24, SPC25, SPHK1, SPHK2, SPNS1, SPNS2, SPOCK2, SPOUT1, SPPL2B, SPRYD3, SPSB4, SPTBN2, SRPRB, SRRM4, SRXN1, ST14, ST6GALNAC5, ST8SIA4, STAB1, STEAP4, STK11IP, STK32C, STMN2, STMN4, STRADA, STRN4, SULT4A1, SUN2, SURF4, SUSD4, SUV39H1, SV2A, SVOP, SYCE2, SYDE1, SYK, SYN1, SYNM, SYP, SYT12, TACC3, TACO1, TAF6L, TAFA5, TAGLN3, TAP2, TARBP2, TBC1D10B, TBC1D13, TBC1D30, TBCD, TBL3, TCAP, TCOF1, TECPR1, TECR, TEDC1, TEDC2, TEKTIP1, TELO2, TENT5B, TES, TFPT, THAP7, THOC3, THOP1, TIGD5, TIMELESS, TIMM10, TIMM22, TIMM50, TIPE1, TK1, TM9SF1, TMC6, TMED9, TMEM109, TMEM115, TMEM132A, TMEM132E, TMEM151B, TMEM184A, TMEM200C, TMEM201, TMEM259, TMEM35A, TMEM79, TMPRSS4, TNFRSF1A, TNK2, TNR, TOMM40, TONSL, TOP3A, TOR4A, TP53I13, TP53TG5, TP73, TPD52L2, TPI1, TPPP, TPRG1L, TPRN, TRAF2, TRAP1, TRAPPC4, TRIM28, TRIP6, TRMT61A, TSEN54, TSFM, TSPAN4, TSPAN7, TSPAN9, TSSC4, TSTD2, TTBK1, TTC38, TTC4, TTLL12, TTYH1, TUBA1B, TUBA1C, TUBB4B, TUBG1, TUBGCP2, TWF2, TXNRD2, TYMP, TYMS, U2AF2, UBE2C, UBE2S, UBE2T, UBN1, UCP2, ULBP3, ULK1, UNC5B, UNG, UNKL, UQCRC1, USP1, VPS18, VPS25, VPS51, VSIG2, VSIR, VWA1, VWA5B2, WDR18, WDR24, WDR4, WDR54, WDR62, WDR74, WDR77, WNK2, WNT4, WNT5B, WNT7A, WNT7B, WRAP53, WSCD1, WWOX, XRCC3, XYLT2, YIF1B, ZBED6, ZCCHC12, ZDHHC14, ZDHHC15, ZDHHC22, ZMAT2, ZMYND10, ZNF282, ZNF316, ZNF324B, ZNF488, ZNF530, ZNF628, ZNF711, ZNF784, ZNRD2, ZSWIM9, ZWINT
Column: mmc3.xlsx-72h-downregulated_genes-Ensembl_Gene_ID

Genes (1197): A2M, AAAS, AAMP, ABCA3, ABCB8, ABCC3, ABCF1, ABHD11, ABHD15, ACADS, ACADVL, ACAP3, ACBD7, ACOT7, ACP5, ACSS1, ACY1, ADAM11, ADAM15, ADAT3, ADCY3, ADCY7, ADCYAP1R1, ADD2, ADGRA2, ADGRE5, ADGRL1, ADGRV1, ADISSP, ADORA1, ADPRS, ADRA1D, ADRA2C, ADRM1, AFG3L2, AGFG2, AGRN, AHSA1, AIFM2, AIP, AKAP1, AKAP6, ALDH16A1, ALDH3A1, ALDH4A1, ALDOC, ALG1, ALKBH4, ALPP, ALYREF, AMDHD2, ANAPC2, ANKRD13B, ANKRD52, ANP32B, ANXA11, AP2A1, AP5B1, AP5S1, APC2, APEH, APLN, APMAP, AQP3, AQP4, ARAF, ARFGAP1, ARFGAP2, ARFRP1, ARHGAP33, ARHGAP36, ARHGAP45, ARHGDIA, ARHGEF1, ARHGEF16, ARK2C, ARL2, ARMC5, ARMC6, ARSI, ASF1B, ASL, ASPNAT, ASRGL1, ATAD3A, ATAD3B, ATCAY, ATG101, ATG4B, ATG9A, ATP13A2, ATP1A3, ATP1B2, ATP2A3, ATP2B2, ATP5MC1, ATP6AP1, ATP6V0D1, AURKB, B3GAT1, B3GNT3, B4GALNT1, B4GALNT3, BAIAP3, BAP1, BCAN, BCL2L12, BCL9L, BCR, BICDL2, BIRC5, BLVRB, BMP7, BOP1, BORCS8, BRAT1, BRD9, BRF1, BRINP1, BRMS1, BSN, BST2, BUD23, C11orf87, C11orf98, C17orf113, C1QTNF2, C1orf35, C21orf58, C2CD2L, C2CD4C, C4BPB, C6orf52, C9orf72, CABIN1, CACNA1B, CADM3, CAMKV, CAMSAP3, CANT1, CAPG, CARD10, CASZ1, CAVIN1, CAVIN3, CBFA2T3, CBLN2, CBR3, CBX6, CCDC12, CCDC124, CCDC134, CCDC137, CCDC142, CCDC34, CCDC85C, CCDC88C, CCL26, CCNE1, CCNE2, CCNF, CD247, CD2BP2, CD320, CD3D, CD53, CD7, CD82, CDC123, CDC20, CDC25A, CDC25B, CDC45, CDCA3, CDCA4, CDCA5, CDH1, CDH22, CDH3, CDH4, CDHR1, CDK2, CDK4, CDKN2C, CDO1, CELF3, CELSR2, CENPI, CENPM, CENPO, CENPW, CEP170B, CFAP157, CFI, CFTR, CGN, CGNL1, CHAC1, CHAF1A, CHD5, CHDH, CHID1, CHL1, CHMP1A, CHMP6, CHMP7, CHPF, CHPF2, CHRD, CHRNA5, CHRNB2, CHST12, CHST6, CHTF8, CIAO3, CIC, CILP2, CIP2A, CKB, CKS1B, CLCN7, CLDN4, CLDN6, CLDN7, CLIP2, CLPB, CLSPN, CLSTN1, CLU, CLUH, CMPK2, CMSS1, CNNM3, CNR1, CNTFR, CNTNAP2, CNTROB, COASY, COCH, COL11A1, COL14A1, COL16A1, COL18A1, COL5A3, COL6A2, COL7A1, COL8A2, COL9A2, COL9A3, COLGALT2, COMMD4, COPE, CORO1A, CPAMD8, CPLX2, CPNE1, CPXM2, CRABP2, CRACD, CRACR2B, CRB2, CREG2, CRYBG2, CSDC2, CSK, CSPG4, CSPG5, CTNND2, CTU1, CTU2, CXCL14, CXXC1, CYB5D1, CYBA, CYC1, CYP26B1, CYP2S1, D2HGDH, DAB1, DAG1, DAPK3, DCHS1, DCPS, DCTPP1, DCX, DDR1, DDRGK1, DDX11, DDX39A, DDX41, DDX51, DDX54, DENND4B, DERL3, DGCR2, DGKZ, DHCR24, DHRS13, DHRS2, DHRS4, DHX37, DKC1, DLG5, DMAP1, DMBX1, DMRT2, DNAJC11, DNAJC5, DNAJC9, DNALI1, DNM2, DOC2B, DOHH, DOLK, DOLPP1, DPF1, DPP10, DPYSL4, DPYSL5, DSN1, DTX1, DTYMK, DUS3L, DUSP8, DUSP9, DYNC2I2, E2F1, E2F2, EBNA1BP2, ECE1, EDNRB, EFHD1, EFNB1, EHBP1L1, EHD1, EIF2B3, EIF3B, EIF3J, EIF4A3, EIF6, ELAVL2, ELAVL3, ELAVL4, ELF3, ELN, ELP6, EML3, ENTPD6, EPHA1, EPHA10, EPHB2, EPHB3, EPHB6, EPPK1, ERAL1, ERBB2, ERFE, ERVK3-1, ESRP2, ESYT1, ETFB, EXOSC4, EXOSC5, EXOSC7, FA2H, FAAP24, FAIM2, FAM110A, FAM171A2, FAM181B, FANCD2, FANCE, FANCG, FASN, FASTK, FASTKD4, FAT2, FAT3, FBRSL1, FBXL18, FBXL19, FDPS, FDXR, FEM1A, FEN1, FGD3, FGD5, FGFBP1, FGFR3, FGFR4, FHIP1A, FKBP4, FLG, FN3KRP, FOXJ1, FPGS, FRMD8, FRMPD3, FSTL3, FURIN, FUT2, FUT3, FXR2, FXYD3, FXYD6, FZR1, GADD45GIP1, GALNT17, GALNT2, GAP43, GAS7, GATD1, GATD3, GCAT, GCDH, GDA, GDF5, GEMIN4, GET4, GFAP, GGT6, GINS4, GJB3, GJC2, GLB1L2, GLRA2, GMPPB, GNA11, GNB1L, GNGT2, GNL3L, GP1BA, GPATCH4, GPC1, GPRIN1, GRIA1, GRIK5, GRIN2B, GRK2, GRN, GRWD1, GSDMD, GTF3C5, GTPBP3, GTSE1, H2AC20, H2AX, H2AZ1, H3C12, HACL2, HAPLN3, HAUS5, HAUS8, HBB, HCFC1, HDHD5, HEPACAM, HEPH, HGH1, HHIPL1, HIC1, HMCES, HMGB2, HMGB3, HNRNPAB, HOOK2, HOXA7, HPS6, HR, HROB, HS3ST3A1, HS6ST2, HSD17B10, HSPA6, HSPB1, HSPBP1, HSPE1, HSPG2, HUNK, IBA57, ICAM2, ICAM5, ICOSLG, ID3, ID4, IFI6, IGDCC3, IGF2BP3, IGFBP2, IGLON5, IGSF8, IGSF9, IKBKG, IKZF1, IL17RC, IL1RN, IL27RA, ILK, INA, INAVA, INPPL1, INTS1, INTS15, INTS5, IP6K1, IPO13, IRF2BP1, IRF6, ISLR2, ITGA7, ITGB4, ITPKA, JAG2, JAM2, JMJD4, JPH2, JPH3, JPT1, KAT2A, KBTBD11, KCND3, KCNH2, KCNK5, KCNK7, KCNN4, KEAP1, KHK, KIF18B, KIF1A, KIF1C, KIF21B, KIF22, KIF5A, KIF5C, KIFC1, KLC2, KLF16, KLHDC7B, KLHDC8B, KLHL11, KLK10, KLK5, KPTN, KREMEN2, KRT17, KRT5, KRT80, KRT81, L3MBTL2, LAMA5, LAMB3, LAMC3, LAMTOR4, LAPTM5, LATS2, LETM1, LFNG, LGALS1, LGALS3BP, LGMN, LHFPL4, LIPE, LIPG, LLGL1, LMAN2L, LMF2, LMNB2, LOC102723996, LOC102724023, LOC102724250, LOC122539214, LONP1, LPCAT3, LRFN3, LRFN4, LRPAP1, LRRC14, LRRC26, LRRC4, LRRC45, LRRC47, LRRC4B, LRRN1, LRRN2, LRRN3, LRRN4, LRWD1, LSAMP, LTBP3, LURAP1, LY6D, LY6H, LY6K, LYAR, LYNX1, LYPD3, LYPLA2, M6PR, MACROD1, MADD, MAGOH, MAL, MAMDC4, MAOB, MAP1S, MAP2, MAP2K3, MAP3K11, MAP7D1, MAP7D2, MAPK4, MAPK8IP1, MAPK8IP2, MARCHF4, MARK2, MBOAT1, MCAM, MCAT, MCF2L, MCM2, MCM3, MCM5, MCM7, MED16, MED22, MED25, MEGF10, MEGF8, MELTF, MESD, METTL1, METTL13, METTL16, MFAP4, MFGE8, MFSD12, MFSD2A, MICALL1, MIGA2, MINK1, MIS18A, MLC1, MMP15, MOGS, MPDU1, MPP2, MPV17L2, MRGPRF, MRPL17, MRPL20, MRPL28, MRPL37, MRPL38, MRPL4, MRPS11, MRPS12, MRPS18C, MRPS34, MRPS7, MRTO4, MSTO1, MTA2, MTAP, MTFP1, MTFR2, MTG1, MTX1, MUC4, MUL1, MVD, MXD3, MYBL2, MYDGF, MYH14, MYO1G, MZB1, N4BP3, NACAD, NAGPA, NALF2, NAPRT, NBEAL2, NBPF10, NBPF14, NBPF15, NBPF26, NCAN, NCAPG2, NCAPH2, NCLN, NDE1, NDRG2, NDST3, NDUFA13, NDUFB9, NDUFS5, NDUFS6, NDUFS7, NDUFV1, NECTIN1, NECTIN2, NEFL, NEFM, NELFB, NES, NETO2, NEURL1B, NFIC, NFKBIB, NGFR, NHERF1, NIBAN2, NKX2-3, NLGN2, NLRX1, NME1, NME1-NME2, NMT1, NMU, NOC4L, NOMO2, NOMO3, NOP16, NOP9, NOSIP, NOSTRIN, NOTCH3, NOVA2, NPPB, NR2C2AP, NR2F6, NRBP1, NRGN, NRXN2, NSG2, NTHL1, NTMT1, NTRK2, NUCKS1, NUDC, NUDT16L1, NUP210, OGFOD2, OGFR, OPA3, ORC6, ORMDL2, OSGEP, OTUB1, P3H3, PACSIN3, PAF1, PAFAH1B3, PAGR1, PAK4, PALD1, PALM3, PAOX, PARP10, PAX7, PBDC1, PCDH1, PCDHAC2, PCDHGB4, PCDHGB6, PCDHGC3, PDZD4, PELP1, PER1, PET100, PFDN6, PFKL, PFN1, PGAP3, PHB1, PHF24, PHGDH, PHLDA3, PHYHIPL, PICK1, PIDD1, PIEZO1, PIGQ, PIMREG, PIN1, PITPNM3, PKD1, PKMYT1, PKN3, PKP1, PKP3, PLA2G15, PLAA, PLCB3, PLEKHA6, PLIN3, PLK1, PLPPR1, PLPPR3, PLXNA1, PLXNA2, PMF1, PMM1, PMVK, PNKP, PNMA8C, PNPLA2, PNPLA6, POC1A, POLD1, POLE3, POLR3K, POLRMT, PPIF, PPIH, PPL, PPP1CA, PPP2R1A, PPP2R3B, PPP5C, PRDX1, PRDX2, PRDX4, PREB, PREX2, PRKCB, PRMT1, PROSER2, PRPF19, PRPF31, PRPF4, PRPS1, PRR19, PRRC2A, PRRT4, PRSS8, PRXL2B, PSAP, PSMA7, PSMB3, PSMB5, PSMB6, PSMB9, PSMC3, PSMD13, PSMD2, PSMD3, PSMD7, PSMD8, PSME2, PSME3, PSRC1, PTAFR, PTDSS2, PTK7, PTOV1, PTPA, PTPN5, PTPRC, PTPRD, PTPRF, PTPRO, PTPRZ1, PTTG1, PWWP2B, PXMP4, PYCR3, QSOX1, R3HCC1, RAB11FIP3, RAB1B, RAB35, RAB3B, RAB3C, RABL6, RAD51, RAD51AP1, RAD54L, RAD9A, RALYL, RANGAP1, RAPGEF1, RASSF1, RAVER1, RBM23, RBM42, RBP1, RCC1L, RCCD1, RCE1, RCN3, RCOR2, RDM1, RECQL4, REEP4, RELL1, RELN, RFC2, RFT1, RGMA, RHEBL1, RHOBTB2, RHOT2, RHOV, RIC8A, RIMS4, RNASEH2A, RNF26, RNF43, RNH1, RPA3, RPE65, RPN2, RPP21, RPP25, RPRM, RPS26, RPS4Y1, RPS6KA1, RPS6KA4, RPS6KL1, RPUSD1, RRAD, RRP1, RRP7A, RRP9, SAC3D1, SACK1D, SACK1H, SAE1, SALL1, SAPCD2, SART1, SBF1, SBK1, SCAF1, SCAMP3, SCAMP4, SCAP, SCARF2, SCG3, SCLY, SCN1A, SCNN1B, SCRG1, SCRIB, SDC1, SEC24C, SEMA3F, SEMA4C, SEMA6B, SERTAD1, SERTAD4, SEZ6L, SFN, SH3BP5L, SHANK1, SHANK3, SHCBP1, SHMT1, SHPK, SIL1, SIPA1, SLC15A2, SLC16A13, SLC16A3, SLC19A1, SLC25A10, SLC25A19, SLC25A22, SLC25A25, SLC25A29, SLC27A2, SLC27A4, SLC29A1, SLC35A4, SLC38A10, SLC38A12, SLC38A5, SLC39A7, SLC43A2, SLC4A2, SLC52A2, SLC5A6, SLC61A1, SLC6A17, SLC6A9, SLC7A5, SLCO4A1, SLIT1, SLITRK1, SMG5, SMO, SMOC1, SMPD1, SMPD3, SMPD4, SMYD5, SNAI3, SNAP91, SNRNP40, SNRNP70, SNRPB, SNRPF, SNX8, SORBS1, SOX11, SOX2, SP5, SPARCL1, SPATA2L, SPC24, SPC25, SPHK1, SPHK2, SPNS1, SPNS2, SPOCK2, SPOUT1, SPPL2B, SPRYD3, SPSB4, SPTBN2, SRPRB, SRRM4, SRXN1, ST14, ST6GALNAC5, ST8SIA4, STAB1, STEAP4, STK11IP, STK32C, STMN2, STMN4, STRADA, STRN4, SULT4A1, SUN2, SURF4, SUSD4, SUV39H1, SV2A, SVOP, SYCE2, SYDE1, SYK, SYN1, SYNM, SYP, SYT12, TACC3, TACO1, TAF6L, TAFA5, TAGLN3, TAP2, TARBP2, TBC1D10B, TBC1D13, TBC1D30, TBCD, TBL3, TCAP, TCOF1, TECPR1, TECR, TEDC1, TEDC2, TEKTIP1, TELO2, TENT5B, TES, TFPT, THAP7, THOC3, THOP1, TIGD5, TIMELESS, TIMM10, TIMM22, TIMM50, TIPE1, TK1, TM9SF1, TMC6, TMED9, TMEM109, TMEM115, TMEM132A, TMEM132E, TMEM151B, TMEM184A, TMEM200C, TMEM201, TMEM259, TMEM35A, TMEM79, TMPRSS4, TNFRSF1A, TNK2, TNR, TOMM40, TONSL, TOP3A, TOR4A, TP53I13, TP53TG5, TP73, TPD52L2, TPI1, TPPP, TPRG1L, TPRN, TRAF2, TRAP1, TRAPPC4, TRIM28, TRIP6, TRMT61A, TSEN54, TSFM, TSPAN4, TSPAN7, TSPAN9, TSSC4, TSTD2, TTBK1, TTC38, TTC4, TTLL12, TTYH1, TUBA1B, TUBA1C, TUBB4B, TUBG1, TUBGCP2, TWF2, TXNRD2, TYMP, TYMS, U2AF2, UBE2C, UBE2S, UBE2T, UBN1, UCP2, ULBP3, ULK1, UNC5B, UNG, UNKL, UQCRC1, USP1, VPS18, VPS25, VPS51, VSIG2, VSIR, VWA1, VWA5B2, WDR18, WDR24, WDR4, WDR54, WDR62, WDR74, WDR77, WNK2, WNT4, WNT5B, WNT7A, WNT7B, WRAP53, WSCD1, WWOX, XRCC3, XYLT2, YIF1B, ZBED6, ZCCHC12, ZDHHC14, ZDHHC15, ZDHHC22, ZMAT2, ZMYND10, ZNF282, ZNF316, ZNF324B, ZNF488, ZNF530, ZNF628, ZNF711, ZNF784, ZNRD2, ZSWIM9, ZWINT
Column: mmc3.xlsx-72h-downregulated_genes-Gene_symbol

Paper: PMC12266497 (part 2 of 2)
